Source: Rummagene, which extracts columns of genes from supplementary tables. Genes are given as human symbols even where the study used another organism, and not in the table's order.

Genes (6): CD24, CD44, CXCR4, DCLK1, GAPDH, PROM1
Column: ces-03-267.nxml--Gene_name
Caption: **Table 1**  Primer sequences used for quantitative RT-PCRGAPDHCD24CD44EpcamCXCR4DCLK1NestinALDHCD133Tspan8C-Met

Paper: PMC6702449
